Source: Rummagene, which extracts columns of genes from supplementary tables. Genes are given as human symbols even where the study used another organism, and not in the table's order.

Genes (6): CD82, GAPDH, ROS1, SERPINE1, SLC7A1, SLC7A2
Column: 12672_2025_Article_2210.nxml-Table_1-Gene

Paper: PMC11982005
